Paper: PMC12436153
Source: Rummagene, which extracts columns of genes from supplementary tables. Genes are given as human symbols even where the study used another organism, and not in the table's order.

Column: 41380_2025_3052_MOESM2_ESM.xlsx-Supplementary_Table_3-Unnamed_3
Genes (10): MXI1, POLR2A, REST, CTCF, EZH2, EP300, NRF1, TAF1, CHD2, RAD21
